Source: Rummagene, which extracts columns of genes from supplementary tables. Genes are given as human symbols even where the study used another organism, and not in the table's order.

Genes (7): CXCL1, CXCL2, CXCL3, CXCL5, CXCL6, CXCL8, VEGFA
Column: v1.xml-Table_1-Gene_Name

Paper: PMC2768131
